Source: Rummagene, which extracts columns of genes from supplementary tables. Genes are given as human symbols even where the study used another organism, and not in the table's order.

Genes (32): VWF CCL3L1 TYROBP NFKBIZ HLA-DRB1 SMC4 CD68 C11orf96 PECAM1 PLVAP ITGA6 CD34 CHI3L1 IGFBP4 CXCL8 CALCRL SYNE2 CD74 BMP2 IER3 IL1B SERPINE2 GPX3 LYZ SLC7A2 TYMS MMP3 HLA-DPA1 SPARCL1 CXCL3 IFI27 SOD2
Column: jciinsight-10-180809-s073.pdf-1-BIRC5

Genes (9): CCN1 ITGB6 COL3A1 FAP MMP12 COL1A1 ACTA2 KRT19 TEK
Column: jciinsight-10-180809-s073.pdf-4-Gene_ID

Genes (67): PRSS23 COL3A1 BMP2 CXCL8 SERPINF1 ECRG4 SLC7A2 SERPINH1 MMP3 TNXB PDGFRA NUSAP1 HLA-DPA1 GPX3 SNORC TYMS IGFBP6 COL9A2 TOP2A ITGA6 SPARCL1 VWF IFI27 IER3 APOD IL1B ACAN LTBP4 COL1A2 SPARC HLA-DRB1 CD68 FBLN1 SERPINA5 LYZ BIRC5 IGFBP4 MMP2 PECAM1 CD34 PLVAP CCL3L1 PLA2G2A SERPINE2 CENPF SYNE2 SOD2 SMC4 C11orf96 CHRDL2 TYROBP CHI3L1 COL1A1 SERPINA3 COL2A1 FRZB CALCRL TNC LGALS1 SERPING1 NFKBIZ STMN1 POSTN CD74 PTTG1 TUBB CXCL3
Column: jciinsight-10-180809-s075.xlsx-Figure_2E-Unnamed_1

Genes (66): COL9A3 CXCL3 ACAN TUBB LTBP4 MMP2 SERPINE2 SNORC IGFBP6 IFI27 APOD COL3A1 LGALS1 LYZ FBLN1 CD74 COL2A1 TNC SERPINH1 CHRDL2 STMN1 BIRC5 SERPINA5 SLC7A2 COL1A1 TYROBP PRSS23 HLA-DPA1 PLVAP SPARCL1 CENPF SERPINA3 CHI3L1 CXCL8 SYNE2 C11orf96 HLA-DRB1 TOP2A TNXB POSTN MMP3 CD34 COL1A2 SERPING1 GPX3 CD68 SERPINF1 PTTG1 IER3 SOD2 CCL3L1 BMP2 SPARC ITGA6 COL9A2 PDGFRA NFKBIZ SMC4 PLA2G2A VWF PECAM1 IL1B NUSAP1 CALCRL IGFBP4 TYMS
Column: jciinsight-10-180809-s075.xlsx-Figure_4C-Gene_symbole

Paper: PMC11981621
